Paper: PMC7884722
Source: Rummagene, which extracts columns of genes from supplementary tables. Genes are given as human symbols even where the study used another organism, and not in the table's order.

Column: 41419_2021_3475_MOESM3_ESM.docx-0-Target
Caption: talazoparib, niraparib, rucaparib, irinotecan, adriamycin, etoposide, hydroxyurea, and the 99 inhibitors (listed in Table **S1**)  Supplementary table
Genes (10): ALK BTK EGFR ERBB2 FLT3 KDR MET PDGFRB PRRT2 PTK2
